Source: Rummagene, which extracts columns of genes from supplementary tables. Genes are given as human symbols even where the study used another organism, and not in the table's order.

Genes (5): H1-2, RLN2, H3-7, H1-1, H1-3
Column: healthcare-11-02567.nxml--Hypothesis
Caption: CFI value of 0.90 or higher is generally considered indicative of an acceptable fit. **Table 4**  Path coefficients for each variableH1-1H1-2H1-3H2H3-1H3-2H3-3

Paper: PMC10530319
